Paper: PMC3389416
Source: Rummagene, which extracts columns of genes from supplementary tables. Genes are given as human symbols even where the study used another organism, and not in the table's order.

Column: bjc2012217a.pdf-2-Unnamed_0
Genes (30): IGF2BP3 SULT1C2 CT45A2 MPPED2 AREG IMPG2 AP3M2 CT45A5 CCL18 CRISP3 MLLT3 CHL1 TKTL1 CT45A6 CEACAM6 GPM6B SLC40A1 LIFR RERG NRG4 SEMA3A ARMC3 EDNRB ZBED8 EIF4A2 NTS GRIA2 CD36 ANK2 HSDL2

Column: bjc2012217a.pdf-3-Table_3_Downregulated_genes_expressed_at_least_two-fold_higher_in_chemosensitive_tumours_compared_with_chemoresistant_tumours
Genes (16): WNT7A RHEX CLDN1 KRT19 PLCD3 ITGA3 C3 GPX3 L1CAM CLDN16 FCGBP FBXO32 MMP9 PDZK1IP1 LRRN4 ITGB4
